Paper: PMC12465765
Gene lists read by software from the paper's tables and supplementary files (Rummagene). Names were converted to human gene symbols, whatever the organism studied; row order is not kept.

Column: 13058_2025_2115_MOESM10_ESM.xlsx-Sheet1-Primer_compositions
Genes (5): NUPR1 ATF4 LCN2 TFRC GAPDH
